Paper: PMC12571563
Gene lists read by software from the paper's tables and supplementary files (Rummagene). Names were converted to human gene symbols, whatever the organism studied; row order is not kept.

Column: Table2.xls-Sheet1-Gene_Name
Genes (128): RAD51D, ERCC1, NTRK1, RAD50, MLH1, HOXB13, BAP1, FANCM, EXT2, EPCAM, WT1, EZH2, ATR, NF1, FANCD2, PTCH1, PPM1D, BRCA2, MET, SDHD, CHEK1, PTEN, PTCH2, SBDS, XRCC2, APC, PMS1, FANCB, MTUS1, MSH6, BRIP1, AXIN2, CDKN1B, BLM, GATA2, MLH3, FH, UROD, FANCC, MUTYH, STAT3, CDH1, RUNX1, ERCC3, FAS, GEN1, DICER1, DDB2, FANCI, VEGFA, SDHB, XPC, RAD51B, FANCA, SDHAF2, RECQL, PMS2, WRN, MTAP, CDK4, SUFU, HNF1A, POLH, TP53, ALK, BARD1, XPA, CHEK2, BMPR1A, GALNT12, NBN, POLD1, KIT, LASP1, PALLD, DIS3L2, MEN1, RHBDF2, ERCC4, NSD1, ERCC5, MSH2, BUB1B, USHBP1, CDKN1C, TGFBR1, SLX4, SMARCB1, EXT1, PRSS1, MITF, CYLD, EGFR, STK11, PDGFRA, MC1R, GREM1, ELANE, GPC3, FANCF, SOS1, TSC1, TERT, AIP, CEBPA, MRE11, TMEM127, POLE, FANCL, TSC2, SMARCA4, MAX, ATM, FANCG, SDHA, PALB2, CBL, FANCE, NF2, RET, RAD51C, RECQL4, GJB2, PRKAR1A, HRAS, ERCC2, HMBS, BRCA1

Column: Table3.xls-Mutations_in_primary_tumor-Gene_Name
Genes (49): FUBP1, FAT1, NOTCH1, KDR, PPM1D, PDGFRA, CIC, KLF4, TSC2, GNAS, SETD2, SMARCE1, PTCH1, MEN1, BRCA1, MSH6, RGPD3, GNAQ, IDH1, TP53, PIK3R1, FGFR3, H3C3, PTEN, USP8, EGFR, PIK3CA, PMS2, BCOR, NF1, KRAS, MYCN, BRAF, RB1, SMARCB1, DDX3X, TSC1, H3-3A, BRCA2, TERT, KIT, YAP1, CDKN2A, MET, PTPN11, AKT1, MLH1, ATRX, SMO

Column: Table3.xls-Mutations_in_35d_TISF-Gene_Name
Genes (54): FUBP1, FGFR3, GNAS, PLCG1, PTPN11, DAXX, PMS2, TSC1, PPM1D, H3C3, FGFR1, H3-3A, TSC2, NOTCH1, FAT1, USP8, MET, TERT, IDH1, PIK3R1, MSH6, TRAF7, CIC, PIK3CA, KDR, TRERF1, PDGFRA, MYC, MYCN, CDK6, BCOR, KLF4, SMO, NF2, BRAF, RELA, BRCA2, KRAS, TP53, MEN1, CDKN2A, CTNNB1, BRCA1, CHEK2, PTCH1, NF1, MLH1, EGFR, HRAS, PTEN, KIT, ATRX, SETD2, RB1

Column: Table3.xls-Mutations_in_36-120d_TISF-Gene_Name
Genes (54): BCOR, MEN1, CDK4, TSC1, AKT1, SMO, PTPN11, MYC, TERT, PIK3R1, KIT, TSC2, MSH2, HRAS, PPM1D, CHEK2, RELA, ATRX, KLF4, DAXX, PTCH1, BRCA2, H3C3, SETD2, FAT1, NOTCH1, MSH6, TP53, MLH1, RB1, CTNNB1, NF1, SMARCB1, EGFR, PTEN, KDR, MYCN, MET, BRAF, PLCG1, H3C2, FGFR1, CIC, PDGFRA, CDKN2A, BRCA1, PIK3CA, USP8, GNAS, FGFR3, ACVR1, FUBP1, IDH1, PMS2

Column: Table3.xls-Mutations_in_after_120d_TISF-Gene_Name
Genes (63): ACVR1, AKT1, CDKN2A, IDH2, SMARCE1, PTPN11, MET, SETD2, GNAS, H3C3, RELA, PIK3R1, PDGFRA, SMO, NOTCH1, DDX3X, H3C2, PPM1D, KIT, PLCG1, CDK6, RB1, PMS2, KRAS, PTCH1, RGPD3, NF1, KDR, TRAF7, ATRX, FGFR3, FAT1, BRCA1, CHEK2, BRCA2, GNAQ, TSC2, MYCN, KLF4, DAXX, HRAS, USP8, NF2, TP53, TSC1, H3-3A, CIC, MLH1, MEN1, FGFR1, BCOR, SMARCB1, MYC, FUBP1, PIK3CA, CDK4, MSH6, MSH2, IDH1, EGFR, PTEN, BRAF, CTNNB1

Column: Table3.xls-Mutations_in_relapse_TISF-Gene_Name
Genes (61): IDH1, NF1, KRAS, BRCA1, FUBP1, SMARCB1, MYCN, RB1, IDH2, EGFR, TRAF7, PDGFRA, GNAQ, MSH6, MET, CDKN2A, TSC1, PMS2, PIK3CA, MSH2, PTPN11, FGFR3, PLCG1, TSC2, KDR, RGPD3, FGFR1, AKT1, MLH1, MEN1, PTEN, BCOR, CTNNB1, FAT1, PIK3R1, KIT, GNAS, KLF4, NOTCH1, PTCH1, USP8, H3C3, NRAS, TP53, SMARCE1, DDX3X, CIC, PPM1D, CDK4, H3C2, BRAF, RELA, NF2, CDK6, ATRX, MYC, CHEK2, BRCA2, DAXX, SMO, SETD2

Column: Table3.xls-Mutations_in_relapse_tumor-Gene_Name
Genes (50): GNAQ, IDH1, MEN1, FGFR1, DAXX, CDKN2A, PIK3R1, BRCA1, AKT1, PDGFRA, RELA, PLCG1, BRAF, CHEK2, KLF4, SMO, BRCA2, TSC1, USP8, PTCH1, H3C3, GNAS, MSH6, MLH1, KDR, PTPN11, ATRX, PTEN, CDK4, TSC2, PIK3CA, CTNNB1, CDK6, KIT, SETD2, NF2, RB1, NRAS, BCOR, FUBP1, CIC, FAT1, EGFR, TP53, MSH2, NF1, MET, PPM1D, NOTCH1, RGPD3

Column: Table3.xls-Continuous_TISF_monitoring-Gene_Name
Genes (64): KDR, EGFR, GNAS, MEN1, BRCA2, MET, IDH2, NOTCH1, PLCG1, TSC1, CDK4, PIK3CA, PTCH1, FUBP1, MYC, SMO, AKT1, GNAQ, USP8, TSC2, KIT, DDX3X, CHEK2, NF2, MSH2, HRAS, BCOR, TRAF7, CIC, RGPD3, KRAS, H3C2, PDGFRA, SMARCB1, PPM1D, ACVR1, ATRX, RELA, RB1, SMARCE1, PMS2, DAXX, MLH1, NRAS, PTEN, YAP1, BRCA1, KLF4, H3C3, FGFR3, CTNNB1, SETD2, MYCN, NF1, IDH1, CDK6, PTPN11, MSH6, CDKN2A, TP53, FGFR1, FAT1, BRAF, PIK3R1
